Paper: PMC12598767
Gene lists read by software from the paper's tables and supplementary files (Rummagene). Names were converted to human gene symbols, whatever the organism studied; row order is not kept.

Column: fcaf387_supplementary_data.pdf-0-Specificity
Genes (11): SDC1, IL7R, CD4, CCR7, CD19, PTPRC, CD38, CD27, CD14, NCAM1, CD8A
